Source: Rummagene, which extracts columns of genes from supplementary tables. Genes are given as human symbols even where the study used another organism, and not in the table's order.

Genes (406): FGD5, BAIAP2L2, OR2T12, GBP5, MUC5B, ZNF169, INSYN1, ME1, GRAMD1A, CNDP1, CEP63, TMX2, TOE1, CCDC18, AAK1, NCKAP5, DNAH14, SLC5A1, RAI1, POMK, CEP162, FOXI1, GFAP, CCNK, PTPRR, NR1I2, UPK3B, SURF6, SLC9A8, PPP1R26, ZNF233, OR52H1, MUS81, ERCC6, GASK1A, NOTCH3, CYP4F8, TJP2, MFAP2, IRF5, BCO2, HYI, OR1N1, SATB1, ZFYVE26, ZBTB49, NT5M, PCDHB1, MCC, LAMA1, ANKRD13A, GPR156, SPATA31D1, GSTA3, CCDC191, ZNF408, ASH2L, EPB41L1, VCF2, SPATA21, HSD17B3, JAG1, ADGRV1, PRRT4, GIN1, CLBA1, IGFLR1, KCNA3, TCIRG1, KIR2DL1, CYP2S1, TSPYL6, TENM3, SEC14L4, COLEC12, GPSM1, RBM20, TLE1, CD1E, RNH1, CHD1, GAA, FZD8, KIRREL1, C1orf35, ZNF124, SPG11, COL4A2, USP37, SAMD11, SLC26A2, BBOF1, FCRL5, BSPRY, AFAP1L2, SLC4A5, MYO18B, RFX7, TMEM132C, COL27A1, HRCT1, KLHL40, DENND1A, ABCA10, TOX2, ZNF79, SLC7A14, ADAMTS13, MUC2, SH3TC2, HMCN1, CFAP96, UBAP2, IFNGR1, IDNK, ELF3, PUS1, LOXL1, RGPD4, PRDM1, REXO1, GALNT2, PIK3C2G, TNFAIP3, ARHGEF7, LRRC37B, CDHR2, C19orf33, NAALADL2, OBSCN, DMXL2, CRACD, PSG6, NGEF, SLC29A2, SBSN, ALK, EXOSC3, PRDM2, GABRA6, ZNF571, ATM, RGPD3, CCDC78, MOK, PTPN22, HEXD, GGNBP2, HS3ST1, FRMD4B, GAMT, NUMBL, PLCH2, POR, KRTAP1-5, OSCP1, KBTBD3, EPDR1, WDR49, CUL9, TFF3, DEPDC5, TONSL, KIAA1671, HSPG2, ARHGAP30, LAMC3, NLRP12, RHBG, OR4A47, ASTN2, DYNC2I1, NBEAL1, ACIN1, HGFAC, UGT2B11, SMPD4, PTCH1, TBC1D5, HLCS, NCOA3, ATP2A3, TPD52L3, ADAT3, TGOLN2, LYRM1, CALD1, PIK3R1, KMT2C, OR11H12, CTU2, COL16A1, C16orf96, CNN3, GOLGA5, CSMD2, AGAP1, TSPOAP1, DCHS1, TRPM4, SLC25A47, GARIN3, JAK1, XYLT1, NES, PRKAG3, PSMD13, SVEP1, BCR, KLHDC4, BRD9, DHRS12, NHLRC3, SPATA31F1, CDK7, MSH3, DCLRE1B, CLDN16, PCDHGB4, IFT140, TMEM198, MIS18BP1, ZBTB5, SH3PXD2A, PPP1R15B, PHLDB2, ERCC4, WDR81, SACK1B, ABCA4, CFAP46, RCBTB1, KRTAP9-8, PRKCH, CGRRF1, C12orf71, IL17RC, HOXB1, FAM171B, THEM5, RETNLB, DCBLD2, CELA1, DYSF, PMS2, PCDHB15, IL4R, GLB1L3, FCSK, ARHGEF17, IFNA4, CBX4, BRCA2, PLEKHG5, CNTRL, FREM2, DNM1, OTUD1, KLHL28, TRPM1, DRD4, THBS4, OBSL1, DMKN, MAZ, ZFYVE19, PSMB2, HELZ2, ELP1, EGFL7, ZFHX3, DLX6, TLN2, RRN3, NDUFA5, HEATR4, ANLN, LRRIQ1, KDR, HOMEZ, KLK3, OR2T3, CLIP1, PCDHB16, PARP4, FBXW5, ITPRID1, ZBTB22, MYO7A, KRI1, SPATA46, PCP4L1, ADAMTS16, SLC22A1, CAPS, ZNF28, OR4A15, CDC23, PRKACG, NPAP1, PIEZO2, PCLO, WNT10B, SCRN3, DGCR8, ZNF880, LOXL2, CPQ, MYH14, NGF, NID2, IFNA17, FASTKD1, KIT, ZNF527, ADAMTSL4, USP42, DPH7, VCX, TMEM245, HTRA3, SLC11A1, SCP2, SLC39A8, POM121C, ANO7, FRMPD1, GBX1, IL25, DOCK9, NTN5, CDH23, CORO6, MED30, ADGRA1, TP53BP1, ADAMTS15, OR2D2, DIP2B, NPIPA5, PAK4, MAGI1, RAD51B, POLI, THSD4, ABCC3, SULT1A2, JMJD1C, DMRT2, NEB, DTNA, ANGPTL4, OR8K3, CEMIP2, ZNF419, HEATR6, ZNF106, CRB2, OTOF, OR1J1, RIC8A, INVS, KRT77, SPOCD1, ARSD, KANK3, NME3, FBXW12, OR52L1, CUTA, KRT33B, ARAP3, SPAG8, UBXN11, NUCB2, ZNF610, BRPF3, DDHD1, DSG4, CACNA1F, GPX5, NLRP8, MMP17, MUC12, MELTF, KRTAP9-2, BEND6, ZNF808, PCNT, MYCBPAP, DHDH, BZW1, COL15A1, CLCN2, SHANK1, BRCA1, SLC1A7, RARB, GALR2, VPS33B, ZFHX4, ACAD10, RTRAF, WDR31, MUC17, C21orf58
Column: 41467_2017_2688_MOESM20_ESM.xlsx-a_Freq_TP094-Unnamed_7
Caption: dynamics of clonal compositions. a ATM mutations identified in WES (54 cases) and TAS (**18**)  Supplementary Data 18

Genes (371): HOMEZ, FERD3L, ZNF28, FAM171B, ADNP, EFR3B, RFTN2, TPTE, LILRA1, DMRT2, UTP20, IGDCC4, KCTD19, IDNK, RAB26, PROB1, RBM33, CAPZA3, MAST4, KIF15, CT45A7, GABBR2, ZNF419, KIF7, AMIGO2, EFHB, HLA-E, OSBPL7, PRDM1, TLR8, SH2B3, DCBLD2, SH2D2A, PEX26, TRIM66, ADGRV1, RSL1D1, POMK, PNLIPRP2, ITGA6, GPATCH4, PACRGL, OXER1, TTLL11, RPL3L, TOX2, CYP4B1, APOBEC3H, ACP7, FBLN2, RNH1, TBC1D2, HAL, SLC41A3, SFT2D1, HERC2, NCAPD3, CCDC8, CCDC7, PCDH18, DNAH1, RNF175, PCDHGB4, IL7R, CDK5RAP3, ZNF551, DMRT1, HOXB1, GALNTL6, SPAG17, LCE1B, UQCC3, IPO8, PIK3C2G, REM1, IPO5, NEMF, ZNF462, POLE, ABCA10, RTEL1, ZNF101, OR3A1, VANGL2, ANKRD39, KIFC2, ZNF568, SORCS2, CDC25B, ZNF114, VWA5B2, KIF24, ZNF169, C21orf58, NLRP3, SHCBP1, USB1, ARHGEF1, GSPT1, UNC5D, PCDH15, RP1L1, PCNX2, CAPN8, TTN, HYDIN, EYA1, PRKACG, WDR62, MYO18B, PCMTD1, MEP1B, PRKD2, SETBP1, SCN7A, KMT2C, FSTL4, CTBP2, CCDC13, OR56B4, PRUNE2, SLC25A33, TDG, EPB41L1, PRSS3, LCP2, XDH, EYS, KIAA0232, TSR1, PRDM2, PIWIL3, ACAD10, CCDC138, WDR36, AKAP6, NLRC5, GPRIN3, SPRR2A, RAB5C, EHHADH, DEPDC5, CCDC33, PLBD1, LILRB5, TCEAL6, CELA1, NR1I2, UVSSA, NUMBL, NRP2, CYRIA, RIOX2, DVL2, TTC24, BOD1L1, AKAP13, ABHD14A, CEP170B, KLK14, ADAM32, PLPP2, PIK3R2, CSAD, EP400, ZNF211, TRPV4, PIEZO2, NID2, ZNHIT6, B4GALNT3, NPHP4, SUOX, CTCF, ZNF703, COL15A1, MELTF, LRRC4C, ZFPM1, SEMA6A, CHD2, EPHA2, OR11H12, CIMIP2A, XIRP2, PTPRD, ABCC12, SDE2, PEX6, THEM5, GRB14, KLKB1, TCEAL3, MRPS18A, ZSWIM2, HEXD, ZNF630, FGFR3, H1-1, PPP1R26, SORCS3, HECTD3, ADCY6, ALAD, PKHD1, AGAP6, ATP13A5, RAD23B, ECE2, GATD1, PLCH2, EXOSC8, PGLYRP3, MAPK11, PHLDB3, KRT3, MRPL39, CCDC180, HOXA4, EPHA7, TOP1MT, GLI3, WDR81, KRTAP9-8, KRTAP9-2, XK, CSF1R, ADAMTS13, FASTKD1, ARHGAP42, OR8B4, DISP2, ROBO4, MTERF3, SURF6, EVA1C, RPEL1, SPATA25, IGFALS, SLC22A11, HACL2, SNCAIP, TBC1D32, KIF27, FRG2C, PKNOX2, TNP2, MTMR10, ADCY10, CDH24, RAB11FIP1, LIPN, CNGB1, ZNF324B, NDC1, TTF1, CCDC183, ANK2, MGAT2, PIK3R1, BCLAF1, SPTB, WDR93, DMKN, MYG1, MC1R, MACF1, NCOA3, RBM23, GPC6, CCDC88C, CDSN, ZBTB5, FUT2, KRT25, CORO1B, ITIH5, OR8I2, ELMO3, TIAM1, SLC22A24, NUCLEOLIN, ZFHX4, SDK1, FOXR1, UBAP2, EPHX2, KRTAP1-5, PRMT8, DAB2, RAB17, MAGEE1, LAMC3, HAVCR1, CPZ, AAK1, APBA3, AARS1, PIK3CD, CACNA1I, TFDP1, OR1L3, ITGA2, PSPH, ZNF527, PSMB7, A4GNT, STARD3, ZBTB33, NGF, ZNF611, TM9SF1, DNM1, ZNF717, B3GNT8, AFAP1L2, SRRM4, CLDN3, OR2T5, SLC26A4, CABIN1, SPTBN5, VNN2, CCDC66, LAMP2, ZKSCAN7, COL3A1, TYK2, TARBP1, COL6A2, JAK3, SEMA4G, CGN, RBBP6, EPDR1, SYNE2, CHD3, OARD1, GCNA, SCAI, RAD51AP2, CACHD1, SIRPB1, ANXA4, ABTB2, PALB2, RSKR, USP42, MUC2, COQ8B, CCNDBP1, DNM3, PKP4, ZNF267, RAG2, MUC16, SLC38A10, CEP295, FUT7, ATP1A4, ACIN1, CDHR2, OR4L1, BRCA1, ABCF3, MTHFD1L, SPEF2, EVC2, GNAT3, OR1N1, KIAA1671
Column: 41467_2017_2688_MOESM20_ESM.xlsx-e_Freq_TP095-Unnamed_7
Caption: dynamics of clonal compositions. a ATM mutations identified in WES (54 cases) and TAS (**18**)  Supplementary Data 18

Genes (442): NOTCH1, CCDC180, DYSF, TET2, HPS5, FAM193B, HPSE, KRT10, FREM1, KRTAP9-8, THOP1, FLG, KRTAP29-1, ARHGAP21, SEMA6C, TDRP, MUC6, NUS1, OR51Q1, GPR146, MR1, SLC6A5, BSPRY, POGLUT3, RAB27B, ZNF717, HRCT1, PDGFRB, MYRFL, SRA1, CTBS, LOXHD1, TMEM215, HOMEZ, TICRR, TPRX1, TTBK1, NLRC4, ZSCAN32, ASPHD1, HMCN2, GPR50, RHOT1, ZNF880, EPM2A, GPR78, ALPP, PDZRN4, CROCC, OR51B5, ZNF429, CSAD, COL5A1, OR7G3, OR13C2, ERICH6B, DNAH14, PDCD7, ALS2CL, GALNT11, OR11H12, TNC, AAK1, BMP3, ZNF839, OR2S2, MLKL, VCF2, CEP120, TSPYL6, LANCL2, CST9L, WFS1, FAM53A, ANKRD6, EEF1B2, FRG1, NACAD, SYNE1, MUC17, NT5C, SLC12A7, COL5A3, GPR87, KANK3, CCDC66, ANKRD63, AKAP9, NEUROD4, TMC7, DNAH11, PRAM1, GPSM1, TMEM121, CPNE1, MAML1, NUTM1, DIP2B, PRSS54, COL4A2, TUSC1, CBS, TRMO, FOXL2NB, DGKQ, STX2, PRSS12, CHD2, SLC39A14, MGST2, MRPL13, HLA-DRB1, GOLGA1, PCDH15, CYP2A6, CEP170B, P2RX5, STK3, WDR17, SLC29A4, VPS37C, HERC2, TSC1, OR13C5, ALOX15, SLC5A11, GAL3ST2, ABCD4, KIF26A, EEF2K, NME8, TSEN54, KMT2C, LCT, MGAT5B, MMP15, PDIA2, DCHS2, NOP53, FERD3L, ZNF708, USP28, PODXL, NLRP11, GFAP, TNRC18, ETV4, QRFPR, CFAP141, GAS2L2, HOXD9, OR8I2, KRTAP9-1, MYO7B, PGLS, PSG9, TAS2R14, OR8S1, WWOX, ZNF408, ISLR, PRUNE2, SHROOM4, KIT, WDR38, KIAA0586, ZNF3, SCAI, ADGRD1, CNTNAP3B, OXA1L, ANLN, FCN2, CEP170, HYDIN, NGF, PTPN18, SCNN1D, NPR3, PCDHA2, KRTAP17-1, CHADL, C19orf33, CTSF, PCDHA3, REPIN1, CTNND1, CCDC9B, DDX20, OR5H2, WDR81, OR2C1, PPFIA4, EXD3, PCYT1A, SIK1, HBS1L, MUC4, KRTAP1-5, CEP126, SLC28A2, PPAT, PCDHB13, TMEM255B, FRMPD2, NHERF2, SEMA4D, CDC27, ACOT11, ESPNL, MCOLN3, MXRA5, COL18A1, NLGN3, DLG5, TTN, FMN1, MSH6, SMG7, CDT1, COL15A1, METTL9, MYL5, NTN5, PLEKHG5, LAMC3, GRB7, LRRC26, TEX44, RIGI, OTC, PNLIPRP3, ESAM, KLK14, ADCY4, GSPT1, TGIF1, OR2T2, DND1, EVI2B, CACNA1H, LGALS9, SLC28A1, PCDHA6, NSD3, TBC1D25, KRTAP5-1, MAP2, FAM76B, EDA, OR1J1, ITPKB, TIGD6, KIF21A, RYR3, CELSR1, SAMHD1, DHX38, KMT5A, CIZ1, PRDM2, IFT140, LRP1B, SLCO5A1, ACTR5, DCTPP1, EPHA7, HAO1, STPG3, FOS, ARHGAP23, DHX16, MMP17, LILRA2, ZIC5, FTH1, ABCA10, COG8, COL27A1, SNX22, PCDHB1, CEP290, CCNL2, DNAH2, PCSK5, CHLSN, ADIPOQ, NEFH, BRCA1, ZNF205, VPS13D, CYP7A1, NR1H2, FNBP1, GPRIN2, MLH1, C14orf180, CYP7B1, EFCAB3, SPIB, NBPF11, CACNA1B, ZAN, ARHGAP11A, DHDH, MKI67, ADAM30, ZNF169, ONECUT1, CEP112, ADAMTSL4, CD109, FN1, OBP2A, TRPM3, UNC45A, SETD2, SPATS2, FRG2B, CNOT12, EHD4, PSG1, CYP2A13, DMTN, SAPCD2, PEAK1, UBA7, ZNF579, SARDH, NUCLEOLIN, AADACL4, AGAP6, GASK1A, FAM8A1, OR10G3, SFTPA1, NLRP10, RHPN2, FOXE1, ADAMTS16, ZNF474, ZNF254, CYLC1, EIF2AK4, NPDC1, MSH3, ATM, ITGB3, APOBEC3G, AK8, BTNL2, ZNF765, GOLGA2, NCOR2, ABCB5, UAP1L1, MTAP, MGMT, MARK3, HLA-DRB5, FAM186A, ZNF283, IL4R, PSMB7, EFCAB13, OR4L1, LRP2, DPYD, ADM2, NUMBL, FRAS1, MUC5B, LCNL1, KIF24, PRRC2C, NUB1, TNN, PSG6, OBSCN, RAD51B, KRTAP9-2, HAVCR1, COL26A1, PLPP2, C16orf96, EPS15, CFAP77, CCDC88C, SPMIP6, OR5H14, PRICKLE4, PUS1, RANBP2, SDHA, CALML6, ARSH, PLXND1, SPTBN4, CILP, PNPLA7, CKAP4, NPHP4, MEF2A, FNDC1, SEC16A, B4GALNT3, ZNF219, PTPRC, EPHA8, MAP3K3, ATF4, CHD5, EYA1, EVPL, FABP9, MACF1, ZFYVE1, POLG, WHRN, MAN2A2, IGSF3, SFRP1, ZW10, ANKRD18B, PCDHB10, TACC2, KIAA1755, RAI1, TASOR, CLSPN, ATG2B, BAIAP2L2, PTPN6, FAM3D, FAM161B, PCDHB2, ATG2A, SLC2A9, CNGB1, GATA2, PTPN4, HTR3D
Column: 41467_2017_2688_MOESM20_ESM.xlsx-b_Freq_TP096-Unnamed_7
Caption: dynamics of clonal compositions. a ATM mutations identified in WES (54 cases) and TAS (**18**)  Supplementary Data 18

Genes (897): GOLGA6L6, BRD8, GBA3, OR52N2, ZMYM1, COPA, USP9X, ZNF98, ANKRD28, PCDHB3, MTTP, SMCO4, PIGN, SLC6A1, FERMT1, ZAN, TTI1, C1QTNF8, IL1RAPL1, CLCF1, CCDC73, CHRNA7, RBMXL3, RAB3IL1, MAP3K5, RRAGB, NSD2, FAM20C, LRG1, ADAMTS9, ZBTB47, TOE1, NBPF1, RYR3, TCTN3, TMTC3, GLI3, PI4KA, CPNE1, SIGLEC9, OR5B3, PLVAP, ITGA5, FOXP1, ZKSCAN8, MTMR3, DNAJB1, SH2B3, LAMA3, COX20, ZW10, EIF2S3, IFT43, BUB1B, NHS, LRRC14B, HMGCR, SLC8A1, TIMM13, WNT7A, LIMCH1, OGA, MPP4, LRRN2, PER1, WASF1, AR, KMT2C, RAP1GAP, ZNF521, LGI3, GMDS, OOEP, ELMOD2, ADRB3, GLIS3, ZNF668, BNIP5, GCKR, CXCR4, BCL11A, ZNF410, CDH13, FGF3, PHF2, IGSF9, KMT2D, PLEKHH2, ADCY1, CHD9, TMEM163, REG3G, DOK7, STX6, NXF1, CCHCR1, PRRG2, JUP, PAPLN, PABPC1L, ARID1B, RHO, TGM5, ZNF746, WDR19, SLC22A1, GRIA1, POLM, RALGAPB, SIPA1L2, CD79A, ZKSCAN5, GABRG3, TBL1X, VWF, SLC30A8, VPS13D, RP1L1, FBN2, PRKAR1B, CNGA1, SHANK2, CAPN11, OR4L1, TDRD1, PIGU, ERI1, PCDH15, CACNG5, XPNPEP3, SOSTDC1, ABCC6, ETHE1, CHIC1, HSBP1L1, MYH8, CACNA1I, GABRG1, EIF2B1, NRXN2, IRF9, JAK3, ARHGEF10L, PTPRZ1, FCRLB, GRK5, ABCA13, PAH, ZNF264, LAYN, ATP5PB, SOCS3, RTN4R, BCOR, ATM, CHRM3, FRMD3, TFRC, TRAM1L1, SORBS2, TGM3, LTBP4, ALDH8A1, MAGEA3, CBX8, PCDHGA4, TNPO1, USH2A, CRPPA, AMER3, FAM149B1, ZNF189, MAP3K3, EZH2, UBR4, SYT16, C6orf136, RAB19, NAPEPLD, NOS1, ANK1, MYO1D, KCTD1, WNT5A, MIOS, BMAL2, CYP4F2, PTGFRN, METTL8, MYOCD, SCRT2, INTS3, PLEKHF1, CDH4, ACOX1, NOD1, CNTN5, FCRL5, ZZEF1, ZSWIM6, SEC23B, PROCA1, STK11IP, KL, FRG1, ITIH6, GNB2, NABP2, PKD1, ENY2, NCKIPSD, MORC2, SCN1A, TP53BP2, C9orf152, CRMP1, GRIA2, CCDC43, STAB1, PLEC, RBMXL1, CXCL1, DNAJB12, TIE1, VPS52, PCDHB2, AK9, AOX1, DYNLT1, OTOL1, LRRN4, KIAA0232, PDE4A, BCS1L, BRINP1, SBNO1, POM121, PPP1R9A, GREB1L, ZDBF2, KLHL6, COX11, PCDHB15, KPNB1, RGS9, DBX2, ILK, MAMDC2, ARMC9, DENND4B, CA9, TOX2, ATP7B, CPNE8, EPB41L4B, INSYN2A, HCN4, SLC10A2, KIR3DL3, SPIDR, ASPNAT, IL2RG, SDK2, CLDN22, STPG4, MCF2L, CCDC9, GRIK2, CHD5, MYH13, C15orf62, KPNA5, SEPTIN4, ZBTB24, PAPPA, WDFY3, EFTUD2, CKMT1A, BRWD1, BTBD2, HPS3, PRSS16, PLK3, IGFN1, TBC1D1, THNSL1, GPR101, CPNE3, CC2D2A, SPMIP8, VCX3A, OR52I1, GABRP, FASTK, CHAF1B, GABBR2, COPB1, KCND2, OR52L1, SPATA13, TRPM1, CHD7, KRT1, PITPNM3, EED, EML3, GDI2, PKHD1, SLC4A1AP, TAAR2, HIRIP3, ANKRD30BL, CD2AP, BNC2, NEFH, OR12D2, SLITRK4, PLXNA4, TEX14, TBC1D7, FBXO43, CREB3L2, CATSPERD, MAP2K1, LGR6, CDC37, ZNRF4, SPATS1, U2AF2, WNK2, MT1X, TGFB3, OR51B5, GRIP2, CDH10, SPRR2E, ZNF142, MYH6, SKA3, UAP1L1, DCUN1D1, F2RL3, CAMTA1, IQCN, ANKRD26, GABRB3, PPP1R26, DLST, MST1, TTC28, MYLK, GGT1, MCOLN1, SYNPR, WDR70, USP54, CCDC141, PPP1CA, RPGRIP1, RCBTB1, OR13C4, NPIPB5, MDGA2, ARSI, ADRA1A, CDC123, MT1M, HPGD, LAMA2, RAB2B, ZNF385A, KRTAP4-7, ANLN, GGTLC1, EPHA7, LIG4, GPRC5B, PARP8, ELAVL4, ITGA6, MYL10, COPRS, COBLL1, METTL2A, PNPLA1, PDCD6IP, ATG16L2, PPFIA2, NUMBL, ADAM7, CPXM2, RPAP1, TSHR, MSH6, CHN2, HMCN2, OR10P1, MAML3, NTN5, GTF2B, CAPZB, TKTL1, RIOX2, KRTAP10-9, SYNE1, BTBD3, GNB1, SESTD1, ROBO2, MRGPRX4, TDG, THSD4, NOTCH1, DGKD, MKRN3, KRT3, SIRT3, RMDN1, STK32A, GIMAP7, TARP, KPNA7, LRRC59, LMBR1L, SUSD3, DNAH14, AP2A2, F5, BEX1, TRMT9B, ACTL6B, NUAK1, POPDC1, PPP3R1, MEIOB, HEATR6, VAMP8, HIRA, IPO5, MORN5, ELN, CCDC40, MS4A6E, SGMS2, VSIG1, CHRNA6, LSM12, CYP46A1, PHKG1, ROCK2, INSM1, DRAXIN, CNTNAP3B, RDM1, PRR29, ABCD1, FBRSL1, CAPN6, GOLGA6L2, HDC, HTR2C, ARMC8, JAM3, KIF4B, SAXO1, FBXO21, TAAR5, NHERF1, CAPSL, KCNJ11, MON2, HMOX2, HELZ2, SSC5D, AOC2, CALHM6, EVI2B, CFAP96, PRAMEF11, ELAVL2, SAMHD1, ACAD11, CACNA1D, SKP1, CYRIB, ERCC6L2, CHL1, TLCD4, EGLN3, MAP4K2, CHCHD5, ACSM4, PC, FGFR3, POLN, ITGB5, CILP2, SAXO6, MROH6, ASXL1, LRP5, ZNF841, GRID2, ZNF112, ACTR3B, C6orf89, HCN1, SLC6A3, MBNL1, SLC13A3, DSP, WDR90, ZMYND15, HMCN1, FAP, WIZ, CAPS, GCC1, KIF16B, ZNF737, HLA-DQA1, SCN7A, DGKE, NOC2L, HSPA12A, AGAP6, EYA1, FAS, PCNX2, RANBP17, KIR2DL3, ADAMTS19, MCM2, NES, RFX6, DNAJC22, ZNF548, DEPTOR, PNLDC1, NOTCH2, CFAP61, WDR44, NPIPB15, OR52E4, LPA, SCEL, CARS1, CYP19A1, SHC3, NTF3, KRABD2, MLLT6, SAMD9, TRRAP, COL6A5, PLTP, COL21A1, TOR1AIP2, POP1, LY6D, CDA, MAP3K8, TMEM18, ATXN2, ALPP, ACKR4, LRRTM1, ADGRV1, MAB21L4, LMLN, MAPK10, FOXL1, BCKDK, PDE12, TCEA3, CCND2, SLC9A2, RGPD3, CDC27, AKAP12, ABAT, TBCE, NAV3, WNT8B, CHST2, VWA5A, FAM110B, SMYD4, SLC25A31, NDRG2, ACACB, BCR, PTCHD4, CPAMD8, IRF8, ARL6IP5, LILRA4, TMEM272, NECTIN4, GALNTL6, IFT56, KLHL38, CUL9, DEFB4B, VAV3, EPHA8, SLC35F1, TSPAN15, ARHGEF19, ACADS, CD163, DOCK8, MKNK2, ZFX, TRIO, SH3RF3, KIAA1210, COPG2, NKAP, ALK, MDN1, SDR9C7, SCUBE3, RTTN, LXN, ASH1L, AP4B1, JAK1, STX2, TUBE1, ZNF256, SMARCA2, FNBP4, CLDN2, FNTA, CDH20, ANO3, SPATA9, FYB1, SETBP1, ZNF479, SUN3, AQP9, PLB1, DUOX1, PSG8, SMG9, YME1L1, MATR3, ZNF705A, TCF4, ADAM12, FAM222B, GPR4, ANKRD36C, IQSEC1, PLEKHA6, SLC30A10, POTEG, RIBC2, PRKDC, TRPV2, ZFYVE26, F2, CTNNA1, EP400, COPG1, CTIF, MAP1B, TMEM74, ZNF267, IRF2, DENND3, MRPS5, GOLGA1, TRAPPC4, THBS4, CDH2, ZNF318, CPA6, PMFBP1, MTHFD1L, B4GALNT3, RDX, CACHD1, DAB2IP, SYK, AHNAK, PRSS12, FTSJ3, IGSF11, TECTA, HEXB, SGSM2, HRG, MSH3, KCNA7, ABCB8, MROH2A, ANKRD12, PRR21, ENTREP1, PXN, AGRN, FSTL4, CCDC185, VPS4B, CD96, DTL, HOMEZ, CPPED1, EYS, CADPS2, STMN1, DOCK1, IL1RN, RNF144B, PHF3, RAP1GAP2, OR14I1, STAT5B, CRAMP1, CADPS, SLC25A46, MBD4, SETD1A, TRANK1, BOD1L1, SLC30A1, KMT5A, ODAM, WSCD2, DYNC1H1, DNMBP, SOX14, NFIB, CAD, GCN1, RBMX, PEG10, ZNF493, ZNF608, ARHGEF17, RAB38, ZCCHC18, PTGER4, SLIT2, ACO2, NCOA3, SLF2, DSCAM, KLF15, NUP153, LANCL3, CCDC8, DNAH9, SMYD2, MESP2, EIF5AL1, UNC79, TTN, SH3PXD2A, SLC39A12, PDE4DIP, IGSF3, POU1F1, FAM90A1, PCNT, TEAD2, PARD3B, PTMA, AFAP1L1, MEIS1, OR2T35, FARP2, OR5D13, HAL, MROH5, ABCC4, PRDM10, HECTD4, ALB, ZNF70, VPS13B, WDR73, PCDH17, AQP4, CABYR, SLC6A5, PRTG, CFH, ADGRF3, PCM1, ZNF804A, ADA, MIA3, MBD6, MATN1, TMEM47, RBM44, THEM5, CROT, SH3PXD2B, VPS13A, FAM111A, PCLO, OR2T34, ADAMTS16, FIG4, CCNQ, PSG5, ALDH3A2, RASGRF1, PRAMEF1, POLR3F, LRP1B, MN1, BMP5, RAPGEF6, ADGRL3, GXYLT1, SFMBT2, NUFIP1, RAP1B, ANGPTL7, STRN3, ERICH3, BABAM2, LRP12, DOCK5, DNTT, GPR85, HYDIN, NPAP1, MEIS2, NME8, STARD13, FN1, COL16A1, TSTD3P, NUP214, AGPS, ANKRD13C, SORCS2, SLC50A1, SRGAP1, MROH8, KBTBD6, GLRA3, ZNF708, TBP, PRDX3, TINAG, CD109, MGAT4B, CACNA1E, NOC3L, BTBD16, KIAA1217, TBC1D13, ZNF658, PPP1R16A, ADAMTSL3, CAPN7, CDK11A, DOCK4, TDRD7, TRPM7, RPL7A, ZFR2, DYRK1A, GCDH, KDM5A, CPSF2, KRT73, CRB2, ABCB11, DNAH5, RNF13, MROH2B, PDS5B, PEX5, CDCA8, SP100, BRD10, PAQR6, ORC4, SUSD4, MEP1A, LDAH, ZNF182, FREM2, CAPN10, TTC6, CYP2A6, ROBO1, SH2D1A
Column: 41467_2017_2688_MOESM14_ESM.xls-a_WES_seq_somatic_Freq-Unnamed_7
Caption: cellular prevalences (formerly ‘cancer cell fractions’ (CCFs)) for estimations of (sub)clonal sizes (Supplementary Data **12**)  Supplementary Data 12

Genes (1613): SPOCD1, OR13C2, CHEK2, TRIML1, ACSM2B, STX2, BRF2, TCEAL3, TENM3, GAA, ATM, IDNK, SLC26A4, AKAP13, CNOT12, MLH1, FGD4, DISP2, TANGO6, PPFIA4, PRDM1, FAT4, IL7R, ZNF429, TNP2, MAZ, UBE2F, RBMXL3, PTPN18, STK36, CC2D2B, PSMB7, PIWIL3, FYB1, ITPKB, EHD4, PRSS54, KLK14, ARSG, ME1, FITM1, HTRA3, ZNF469, CCDC43, TRPM1, HOXD9, KRT33B, ARHGEF17, KCNMA1, JAG1, DGCR8, CACNA1H, HMCN2, CCDC183, SORBS1, DLX6, GPATCH4, PKP4, TRPM3, SACK1B, SHCBP1, IL31, RIMBP2, USP53, MCAM, PSG1, TCEAL6, TPCN2, THEM5, SLC39A14, NHERF2, REM1, KAT6A, ZNF550, GLB1L3, MAML2, HLA-DRB5, ADNP, ZSWIM1, MOCS1, UAP1L1, DENND2B, RHBDD3, KIAA0232, PDPR, COL15A1, LILRA2, UPK3B, DHRS12, GOLGA1, TGIF1, RSL1D1, PNPLA7, AKAP6, INTS15, RAB27B, EPHA8, RREB1, DDX28, CD33, ZNF236, C6orf132, FPGS, ICAM1, CSMD2, TAS2R14, SULT1A2, COL4A2, NEIL2, SERINC1, RIGI, KALRN, TOE1, CHD2, AIPL1, OR1J2, THSD4, ZNF839, HAL, SLC9A8, NLRP1, VCX, GPC6, EPPK1, HEATR6, ISL1, BRD9, MCOLN3, BZW1, ETFDH, FAT1, CYP7B1, LANCL2, LCN1, FAM3D, RANBP6, OR2T34, ZNF717, ZNF579, MPEG1, DMXL2, CDT1, DNAH1, SAMD10, ARHGAP42, MYO18B, OR52L1, CAPN8, MUC12, PSMA1, SETD2, FAN1, SRA1, PNLIPRP2, DEPDC5, ASH2L, SLC38A10, DMTN, RAD51D, ANK2, SLC39A8, RAB17, AMBRA1, NR1I2, THNSL2, PGLS, MIEF1, IL17RC, EWSR1, DMRT2, ARHGAP30, PTPRC, EPB42, NOTCH1, RP1L1, RAD23A, UGT2B11, SH2D2A, RGPD4, ZDHHC3, EVI2B, EIF3K, NEDD9, SFT2D1, ZNF610, GPR157, FOS, HOMEZ, ADGRG4, VEZT, KIF24, CYP2S1, RBM20, RSKR, FOXI1, CPS1, NUCLEOLIN, HLCS, FCRL5, MTMR10, ZNF324B, NHSL2, ANKRD6, TBC1D2, ATP13A3, TBC1D25, RBM12, SCRN3, DLG5, CFAP141, POLI, SIGLEC1, BCL6, ERICH6B, BEND6, GFAP, RYR3, NR1H2, SMG7, KLHL33, SAMD4A, DPYD, SLC1A7, AAK1, CLBA1, NCKAP5, RING1, COL2A1, ALPI, OR8K3, SCP2, ARHGAP11A, ZFYVE26, PSG9, NEMF, ALS2CL, PDCD7, FOXL2NB, STXBP5, ALOX15, TSPOAP1, TIAM1, IPO8, SLC25A33, MGAT5B, OTUD1, PALB2, SLX4, EFHB, MAP7, CEP290, EEF2KMT, FCGBP, ANO7, CCDC7, OR1N1, ATP2A3, ZNF611, NAPSA, PSMD8, STK3, GPSM1, PRKACG, TRPM4, ZDHHC16, CTU2, VPS33B, SIDT2, ZNF160, PCDHA9, EFCAB3, ENPEP, KCTD3, ADCY10, OTUD7A, RBBP6, IGF2R, RNH1, LAMC3, PGBD2, FBXW7, FABP9, SLC22A24, ARAP3, CCDC9B, ADAMTS16, KRTAP29-1, IGFLR1, POTEC, PCDHA1, ASTN2, SLC6A5, ZNF124, KRTAP9-8, GABBR2, AADACL4, MMS19, SAPCD2, MORN1, ITPRID1, CEP126, SSTR4, SCNN1D, DDX20, ABCB5, DGKQ, AFAP1L2, KAT6B, NTN5, WDR35, WDR17, CYRIA, COL21A1, OR5H14, SNUPN, CTBS, NRP2, TENM2, ACIN1, SDE2, ANKRD63, MUC2, IFNA4, ABTB3, SKIDA1, LRATD1, PLXND1, PPP2R3A, TARBP1, PPP1R36, LRRC17, HIVEP2, TMEM132C, TFDP1, OTC, DCTN1, CIMIP2A, CR1L, KLHL28, GPR50, EPDR1, CHADL, CLCN2, NPAP1, BCR, DND1, SV2C, HOXA4, AGAP1, WWOX, NME3, TTN, CUTA, CACNB3, GRB7, ANKRD36C, PCDHA3, SMPD4, KIFC2, MUS81, MOK, TSR1, FRMPD2, RAD1, ADGRF5, TUSC1, CACNA1B, MARK3, ZNF831, UNC5D, RGPD3, TPTE, FNDC1, FRG2B, DLEC1, TRAK1, MGAT2, PCYT1A, NOTCH3, CCNL2, MYRFL, ZNF219, HSD17B3, CDH24, OBP2A, OR8S1, ZNF419, NLN, SPINK13, SEMA6A, CLIP1, PTPRQ, ANLN, GABRE, KRT3, SPTB, IFFO1, IFNGR1, PLEC, IKBKE, RLF, NBEAL1, SRRM4, HS1BP3, PODXL, ADCY6, HLA-DQB2, SNX22, RAD51C, ELF3, OR4L1, TET2, VWA2, FHDC1, VPS13D, AFMID, HACL2, FLG, FAM53A, URB1, CA1, LAMA2, GALR2, KDR, ADGRA1, BBS10, SLCO5A1, CIZ1, DIS3L, FAM174A, FZD8, PAQR5, DBH, HAVCR1, DDX11, KIF7, SLC35D1, ARHGEF1, FRMPD1, POMK, SLC34A3, ZFHX4, SFRP1, LSM14A, ABCB6, FMN1, MTAP, CS, DMPK, OBSL1, FMNL1, EVA1C, FGF5, MYBPH, CFAP206, CTBP2, USP28, ABHD14A, MMP15, RANBP2, ROBO4, VIPR1, NCOA3, OR1B1, RFX7, AARS1, HS3ST1, GPR146, COL6A2, TCIRG1, VPS16, DCHS2, DCHS1, KRTAP9-2, MUC5B, MIS18BP1, SLC7A14, XK, BCO2, CARD10, JMJD1C, CHAT, RPL3L, NBPF11, TMEM82, SURF6, SIX2, BTNL2, MAN2A2, TMEM215, ZNF516, NPIPB3, CRACD, FRG1, AGFG2, ZNF248, DOCK9, FAM8A1, IGLL5, LCT, MSH4, KBTBD3, PEX26, NPR3, CYLC1, LILRA1, PARP1, SARDH, PDE6A, RNASET2, ADAMTS13, SDCBP2, BSPRY, TBC1D5, CTSF, SLC9B1, ZBTB22, FOXE1, BRPF3, IARS1, FASTKD1, CAMTA1, ZBTB49, SH3PXD2A, ZNF142, OBSCN, PCDHB10, RAB26, HLA-DRB1, HYI, OR51B5, PDZRN3, LOXHD1, PIEZO2, FBXW12, PCDHA6, POU6F2, ABCF3, ZFYVE19, OR8I2, ALDOB, CFAP46, ZNF169, OR8B4, GPRC6A, CYFIP1, TDRP, HTR3D, TSPYL1, EDA2R, OR7G3, GALNT11, PHLDB2, ITGA6, MRPL13, WDR62, MDC1, RETNLB, EEF1B2, ZBTB5, TYK2, PARP4, RTN4RL1, PRDM2, MAGI1, CYP1B1, CNN3, PIK3C2G, ANAPC1, LCN15, PRKD2, GABRA6, EPHA7, ZNHIT6, FLNA, TRMO, COQ8B, NWD1, FERD3L, DMRT1, GALNT12, PAK4, EPRS1, STARD9, ZNF205, NRBP2, EYA1, OPLAH, NME8, ZCCHC8, SHANK1, CHRNA5, GCC2, ADIPOQ, CNDP1, ELMO3, CFAP96, KIF27, TFF3, MIER2, TJP2, CYP2A13, HBS1L, KATNAL2, LOXL2, SGSM2, POTED, NSFL1C, CBX4, TTBK1, TPSD1, SUPT4H1, CDSN, FAT3, LGALS9, DENND1A, USP37, PRKCH, DTNA, TNR, PLEKHA7, ATAD5, ZNF644, TSC1, OR2A7, IL36R, SLC29A4, TSPAN11, ACSM6, KIR2DL3, RAD51B, MAST4, TSC2, KDM1B, ATG2B, UMODL1, PTGES2, MC1R, NUCB2, GALNT7, CPNE1, GPLD1, ZNF254, ZNF571, SDHA, ADAMTSL4, CCDC8, ZNF106, DOCK10, NRXN2, ECE2, HERC2, NSD3, AHNAK2, ERVFRD-1, ARSH, CKM, TSEN54, IFT140, EXOSC3, CACHD1, RBM23, EXD3, ADAM32, SPATA31E1, BTNL8, ADAT3, CST9L, UBQLN1, ESPL1, FUT7, SENP1, TLE1, CUL9, SLC34A2, PLPP2, KIAA0586, TRIM66, POM121C, MAGEE1, RAB5C, OR1N2, COLEC12, NUB1, OR2T3, REPIN1, TDRD9, B3GNT8, SPEN, IFT57, LRRC56, EVC2, EFR3B, DUSP12, PDZD2, MASTL, CGRRF1, FREM1, TSC22D1, REXO1, SLC41A3, GSTM5, HSF4, ITIH5, LAMP2, PEX6, CKAP4, ATP2B4, KRTAP9-1, CACNA1I, EPN1, MEF2A, MRPL39, OR2D2, CLDN3, ASB15, LRP1B, PDILT, DYNC2I1, SMPDL3A, OR5H15, PPP1R15B, ADAM30, WRNIP1, TNRC18, PTPRD, UTP20, PRSS36, NPDC1, NLRP11, EP400, FAM161B, MCAT, HEATR4, GAS2L2, THOP1, ATP1A4, NES, CBS, CABIN1, OR2T12, BAIAP2L2, KRTAP5-1, EPS15, SBSN, CHD5, GCM2, TULP4, ATP13A5, KLHL40, SEMA6C, TM9SF1, ZNF530, FZD7, SLC29A2, PCDH15, GSTA3, SEMG2, RIN3, HELZ2, ZNF568, DIP2C, TMEM245, MMP17, DNAH3, LCE2C, MED15, BAZ2B, PHLDB3, OARD1, JAKMIP3, ZWINT, RTRAF, SCN8A, UBA7, HLA-A, VANGL2, KIF16B, OR2C1, MYG1, C14orf180, SHROOM4, RCBTB1, TMTC4, UGT2B28, ARHGEF7, TMEM198, SPIB, SEC16A, GOLGA5, RP1, ZKSCAN7, IL4R, RBM33, IGDCC4, LCP2, ADGRD1, PLCH2, NDC1, RTKN2, CFAP91, HAO1, HMCN1, SAMD11, TMEM255B, SEMA4D, HTRA1, OR10G3, LRP1, FSTL4, MAPK11, ERCC6, UVSSA, DHX38, ARRDC2, RUSC2, RNF175, NTN4, B4GALNT3, ITGB3, SELENOO, STPG3, NTSR2, PMS2, GPR156, PDE6B, IL25, ZNF408, XIRP2, KLK3, TMEM71, MAPK6, WDR38, RAD51AP2, CRB2, PSTPIP2, GBP5, USP9X, DNAH11, GPR142, GRB14, ANKRD18B, CYBB, PRKAG3, PSMB2, SHQ1, MUC6, CLSPN, ACTR5, ZBTB33, ADAMTS15, CPXM2, SUN1, FAM171B, DMKN, RHPN2, HEG1, ABTB2, LRRC26, FBXO2, ZNF491, SGSM1, GJB4, IGSF3, TICRR, WDR48, COL27A1, ASAP3, PRDM10, TLR8, KMT5A, TTLL11, ZNF28, ABCA10, IRF5, CEP112, GALNTL6, GALNT2, MAPKBP1, TNFAIP3, DNM3, KCNMB3, NDUFA5, TAS2R8, TENM4, NAA38, CCDC66, TRIM68, C2orf76, APOB, AMIGO2, FBXW9, LIPN, POR, CEP295, LRRN3, GAMT, SYNJ1, TP53BP1, NHLRC3, QRFPR, P2RX5, C1orf50, ZNF808, JAK1, KIT, JAK3, CCDC33, PCDHB13, ITGA2, ZFPM1, C21orf58, SVEP1, DNAH14, ZNF233, ANAPC5, CGN, NACAD, GATA2, ARHGAP23, KIAA1755, THBS4, CALML6, GPRIN3, MESP2, DCAF8, DRD4, MELTF, SNAPC4, MCC, SPATA31D1, PIGG, SPMAP2, NGEF, USP34, LOXL1, OR2T5, UNC45A, ZNF3, MTERF3, TMC7, DCTPP1, TJAP1, CASZ1, HECTD3, PSORS1C1, AIRE, DHX16, SLC8A3, BCHE, PRRC1, FUT2, MRPL57, WDR36, TRPV4, SHROOM2, CNTNAP3B, PCNT, PLBD1, ZNF551, KCNG2, SEMA4G, ZPR1, H1-1, PPAT, SPATA46, CHLSN, CCDC18, INPP5F, SLC35B2, PTH1R, IGFALS, SLC26A9, GON4L, METTL9, DDHD1, CROCC, CDC27, OR3A1, PIEZO1, ANGPTL4, KRT25, GIN1, COL3A1, SPTBN5, MYBL1, MIDEAS, NLRC5, LRRC4C, OSBPL7, ZFYVE1, CSF1R, ZNF556, NT5M, SLITRK3, ADCY4, OR2T2, SAMHD1, XAB2, WFS1, EPHA2, RPL14, ELP1, PTPN6, MAML3, TDG, TOP1MT, TMX2, CPZ, PCDHB1, KCNU1, CD1A, PKD1, EVPL, KCNA3, TONSL, CMYA5, TDO2, EGFL7, EIF2AK4, BCAM, MUC4, PRMT8, CCN1, RAG2, DMAP1, NCOR2, MAP3K3, PCDHB15, CTCF, PGLYRP3, CCDC78, SLC22A1, RAP1GAP, ZNF765, SLC39A12, PAFAH2, BRCA1, NLRC4, LCE1B, DSC2, PRICKLE4, EDA, SPTBN4, OR4A47, PKD1L2, CDC25B, ZIC5, ZSCAN32, PCGF1, SORCS3, ZNF474, ADAM2, CIRSR, NLRP3, LILRB5, SPRR2A, FN1, CDHR2, NLRP10, SLC5A11, SLC2A9, PIK3CD, NUTM1, CAPS, DSG4, GJB2, VPS37C, HEXD, TBC1D32, ACOT13, LCNL1, PLEKHG5, PREX2, SH3TC2, TLN2, NPHP4, PCDHA2, WDR81, TMEM121, GNAT3, CCDC180, SPATA21, COL11A2, FRAS1, ZNF527, ADGRV1, CLEC1B, MGMT, PDGFRB, ETV4, SEC14L4, USB1, DYSF, COL5A1, CEP170, CALD1, SHPK, EPB41, TMC3, TIGD6, SLC12A7, TPD52L3, MYO7A, HOXA1, VSIG10L, SRL, FNBP4, AKAP9, PDIA2, TPRX1, PSG6, ADPGK, OR5H2, PUS1, WDR93, KLKB1, ZNF462, DNASE1, HPS5, NUP153, APBA3, OR4F6, RRP8, POT1, MUC17, DNAH2, KRTAP1-5, ACOT11, EFCAB13, NCAPD3, DHDH, DDIAS, AK8, ZNF283, FGB, LTBP4, SPEG, NPIPA5, POLM, LRSAM1, FAM161A, CPQ, STK32A, CEMIP2, TASOR, PPP1R26, PCDHA7, DNM1, SLC67A1, C1orf35, MTTP, TGOLN2, FBXW5, MB21D2, CT45A7, CFAP77, COX7A2, VNN2, SH2B3, RTP2, MR1, EZH2, USP11, FCN2, WHRN, EEF2K, ABCC3, FRMD4B, BRAF, OR51Q1, ZW10, CACNA1F, FCSK, PCNX2, ZSCAN25, ALDH3A1, PNRC1, SPATS2, UQCC3, SFTPA1, ZNF687, RAB11FIP1, LRRIQ1, PCK2, CTNND1, SLC26A1, SIRPB1, KIF26A, ATF4, AAGAB, ZNF844, MACF1, PKNOX2, COL5A3, CHD1, KIRREL1, EPB41L1, CACNA2D3, DCAF13, ESPNL, SPAG17, SCMH1, FBLN2, PWWP2B, RFTN2, OR6C6, NKTR, ZNF225, SLC22A11, KLHL30, DAB2, MYH14, USP6, DHRS9, ZAN, PRAM1, PCLO, ALPP, PCDHB2, COL16A1, SPG11, DCLRE1B, NLGN3, GPRIN2, ACAD10, MUC20, SPP2, SPMIP6, ZFHX3, PROB1, CFAP251, ANKRD62, EXOSC8, INSYN1, RELN, RAI1, KIR2DL1, CYP2A6, PCDHGB4, FYB2, SETBP1, SORCS2, ANPEP, MARF1, CHD3, LAMB4, MIOX, CEP63, C16orf96, TTF1, EYS, IPO5, NLRP12, PACRGL, COL18A1, SLC11A1, HR, ZNF212, PTPRR, PTPN4, POTEF, KLHL14, RHBG, SLC5A1, KANK3, SCN7A, FGFR3, DAAM1, PRSS3, FAM186A, OXA1L, SART1, ZNF211, OXER1, SACK1C, IRS1, KDM8, PIK3R1, FOXR1, AGAP6, PITPNM1, VCF2, XYLT1, KLF2, TACC2, GLI3, PTCH1, SYNE1, A4GNT, NUMBL, ZNF101, ANXA4, PRRC2B, CLDN16, TEX44, BPIFB6, CCNK, TLX2, SLC25A47, KRI1, ABCA4, CEP170B, GGNBP2, SNCAIP, CDH23, GATD1, PMP2, ACP7, MED30, GBX1, GPX5, SPATA9, NOL8, AHCTF1, HYDIN, SPAG8, ISLR, PRR14L, TNFRSF8, SPATA25, OR56B4, ONECUT1, KRTAP17-1, RAD23B, PSMD13, SIK1, RIC8A, LAMA1, SMTNL1, MAD1L1, ABCA13, PSPH, ZDHHC11, GSPT1, CKAP5, G3BP2, IGFN1, ZNF91, PCP4L1, CD300LG, KIAA1671, ACOT1, ZNF114, ZNF664, IFNA17, EPM2A, SLC4A3, ZNF703, SPEF2, FAM131B, SLC4A5, NEFH, HGFAC, NUTM2G, PCSK5, XPO5, SLC25A34, ABCD4, RTEL1, PRRC2C, ADM2, KRT10, PCDHGA1, SMIM2, C12orf71, ALK, RARB, KIF15, MGST2, PRRT4, WNT10B, FGD1, CYP2F1, CCDC88C, MYL5, MTHFD1L, KLHDC4, S100A10, SCAI, DIP2B, AQP4, ITIH1, ZNF267, NCAN, FRG2C, NEUROD4, BRCA2, CTTNBP2, PNLIPRP3, MSH6, GASK1A, CELSR1, CSAD, FXR2, CD109, CDKN2A, DCBLD2, GPR78, SYNE2, UBAP2, ZNF566, LYRM1, PCDH18, CDK5RAP3, APOBEC3G, INVS, FAM120AOS, SLC26A2, SS18L1, GAL3ST2, PTPN22, ZNF630, TTC24, KCNN2, SCLY, STARD3, CHCHD6, GARIN3, BOD1L1, ERMARD, COG8, WDR49, GRAMD1A, CCDC138, ADAM33, SLC7A13, SCN4B, ZNF880, NT5C, OR5F1, DVL2, ZSWIM2, CD1E, RABEPK, BMP3, COL7A1, EPHX2, PEAK1, PIK3R2, SDK1, FAM76B, LRP2, NUS1, RHOT1, VWA5B2, MUC16, ATG2A, MAML1, SLC28A1, FBN2, COL26A1, AQP7, ANKRD34A, CLEC18C, GCNA, SPATA31F1, ZNF506, USP42, TSACC, ARHGAP21, USP35, OSCP1, NGF, KIAA1549L, UGT2B15, ZNF708, PRSS12, RFPL1, RRN3, BCLAF1, BBOF1, HSPG2, FAM193B, CDK7, OR1J1, CCDC191, NAALADL2, AK9, CEP120, KRT24, OR4A15, PKHD1, KRTAP4-3, ASPHD1, C1QTNF1, RPEL1, DPH7, CYP7A1, CELA1, SH2D3C, SATB1, RD3, MXRA5, LAMA5, NOP53, HLA-E, PPIL6, WDR31, CHI3L1, KIF21A, CILP, SLC7A9, SUOX, GLI2, PCDHB16, HRCT1, TNC, NLRP8, CCDC13, ESAM, OR13C5, KMT2C, SLC7A7, FGD5, GOLGA2, CORO1B, POLG, GGT1, CASP6, ANKRD13A, ADAMTS3, CORO6, TOX2, POLE, KMT2D, OR2S2, CDC23, NID2, MSH3, MYO7B, FNBP1, BMP2K, MAP2, UBXN11, ZNF79, SH3BP2, HPSE, TEAD4, MFAP2, MLKL, ERCC4, CATSPERG, XDH, C19orf33, CSNK1G1, ASZ1, DNLZ, DPP10, KCTD19, SYNM, ARSD, CAPZA3, PLA2G3, BCL2L13, CNTRL, CCNDBP1, CYP4B1, OSBPL1A, MYCBPAP, RPTOR, SCFD2, HOXB1, FREM2, FTH1, ARHGEF38, OTOG, PHF2, SLC28A2, FBLN1, OR10J5, OR11H12, PCMTD1, DEFB132, LRRC37B, KRT77, MKI67, EHHADH, PTPRK, ALAD, MTMR3, CNGB1, CD5, OTOF, ABCC12, POGLUT3, HTR3B, OR1L3, CYP4F8, TSPYL6, CEP162, STAT5B, MRPS18A, GLT6D1, RIOX2, GPR87, KSR2, APOBEC3H, TMEM74B, NEB, ARID2, MEP1B, PRUNE2, SETD9, SMCO4, SNRPA, OR52H1, PDZRN4, HKDC1, IFNA16, HSPA9, TNN, ANKRD39
Column: 41467_2017_2688_MOESM14_ESM.xls-c_WES_seq_FU-Unnamed_7
Caption: cellular prevalences (formerly ‘cancer cell fractions’ (CCFs)) for estimations of (sub)clonal sizes (Supplementary Data **12**)  Supplementary Data 12

Paper: PMC5814445 (part 2 of 7)
